Paper: PMC11707253
Source: Rummagene, which extracts columns of genes from supplementary tables. Genes are given as human symbols even where the study used another organism, and not in the table's order.

Column: 41598_2025_85354_MOESM3_ESM.xlsx-Sheet1-Unnamed_2
Genes (72): ADA, ARTN, AXIN1, CCL11, CCL13, CCL19, CCL2, CCL20, CCL23, CCL25, CCL28, CCL4, CCL7, CCL8, CD244, CD274, CD40, CD5, CD6, CDCP1, CSF1, CST5, CX3CL1, CXCL1, CXCL10, CXCL11, CXCL5, CXCL6, CXCL9, DNER, FGF19, HGF, IFNG, IL10, IL10RA, IL10RB, IL12B, IL13, IL17A, IL17C, IL18, IL2, IL20RA, IL22RA1, IL2RB, IL4, IL5, IL6, IL7, KITLG, LIF, LIFR, LTA, MMP10, NGF, NRTN, NTF3, OSM, S100A12, SIRT2, SLAMF1, STAMBP, SULT1A1, TGFA, TNF, TNFRSF11B, TNFRSF9, TNFSF10, TNFSF11, TNFSF12, TNFSF14, TSLP
